Paper: PMC9520455
Gene lists read by software from the paper's tables and supplementary files (Rummagene). Names were converted to human gene symbols, whatever the organism studied; row order is not kept.

Column: Table1.DOCX-0-Genes
Caption: Click here for additional data file
Genes (67): BRAF, PANX1, HSPA4, TNFRSF21, AXL, RIPK3, RNF31, SPATA2, RIGI, MYC, MLKL, TLR3, MPG, STUB1, DNMT1, BACH2, HSP90AA1, TERT, SQSTM1, CFLAR, MAP3K7, BCL2, TNF, USP22, CD40, TNFRSF1A, CDKN2A, IDH2, SIRT2, TRIM11, ATRX, LEF1, CASP8, FADD, BCL2L11, HDAC9, BNIP3, GATA3, MAPK8, SIRT1, APP, IPMK, KLF9, IDH1, TARDBP, SIRT3, MYCN, FAS, FASLG, EGFR, ZBP1, SLC39A7, DIABLO, CYLD, OTULIN, FLT3, TNFSF10, TRAF2, ITPK1, TSC1, STAT3, TNFRSF1B, RIPK1, HAT1, ID1, ALK, PLK1
